Gene lists read by software from the paper's tables and supplementary files (Rummagene). Names were converted to human gene symbols, whatever the organism studied; row order is not kept.

Genes (8): EGF, TP53, AKT1, VEGFA, TNF, IL6, INS, JUN
Column: ECAM2022-9485463.nxml--Key_target
Caption: network pharmacological studies have shown that GXP is closely associated with Akt and IL-6 (**Table 1**)  The topology parameters of key targetsINSIL6AKT1VEGFATNFTP53EGFJUN

Paper: PMC9173997
